Paper: PMC4219353
Source: Rummagene, which extracts columns of genes from supplementary tables. Genes are given as human symbols even where the study used another organism, and not in the table's order.

Column: CEA-42-1734.nxml--Cytokine_pg_mL; CEA-42-1734.nxml--Predictors
Caption: with symptom score were significant for IFN‐γ, CXCL8, CCL5, CCL20, CCL2, and CCL4 (Table **6**)  Viral presence and a subset of cytokines are independent predictors of symptom score in unadjusted models. Cytokine concentrations were mathematically transformed ln (y + 1) prior to modelling and estimates shown are on this scaleVirus_weekIFN‐γCXCL8CXCL10CCL5CCL11CCL20CCL19CCL2CCL7CCL4
Genes (9): CXCL10, CCL4, CCL20, CXCL8, CCL11, CCL5, CCL19, CCL7, CCL2
